Gene lists read by software from the paper's tables and supplementary files (Rummagene). Names were converted to human gene symbols, whatever the organism studied; row order is not kept.

Genes (2283): RAB6B, CFLAR, SHTN1, CASTOR1, LRRFIP1, DSE, SLC2A1, SLC25A45, RNF13, UPK3BL1, GPM6A, CRELD1, ARSD, PNKD, RNF223, CASP2, OSGIN2, PTAFR, AKR1C1, RECQL5, IQCE, SSH2, TTLL12, NAA16, STMN3, EML2, SMAD3, MTNAP1, FGFR3, NDUFA9, PRR15, CHCHD3, PCDHGB2, PDHX, RHCE, CAV2, YDJC, BUB1, ZNF800, ESRP1, DLX4, THRB, RDH13, H3C11, COBLL1, PHF7, POGLUT1, SMTN, POLR3E, MEIS2, LRRC69, PSENEN, TANGO2, DHFR2, URM1, TBC1D24, CARD14, CLDN8, ZNF281, HCN3, SLC45A1, DIS3, NCAPG2, ZSCAN32, ZBTB17, NCKAP5, SRSF6, BZW2, ATAT1, ARMC8, ERN1, BCR, TNFAIP8, TMEM255A, CENPM, FNDC11, PRSS3, MXD1, MBD4, INTS14, ACACA, JAK3, GSTM3, NAE1, ZNF750, EGLN3, MED24, IFI27L1, PPFIBP2, MIF, FOXRED2, NUP93, HYAL1, ZFHX4, DEGS2, DSG3, ARL5A, ZNF79, GPR21, CARHSP1, RPS6KA6, TRAPPC6A, UGT1A1, ICAM4, DGKH, ARHGAP27, NOXA1, GIPR, TTC12, MBOAT4, LIF, BICDL2, ZBTB43, APTX, OSER1, ANKHD1-EIF4EBP3, EPGN, DCAF7, CFAP58, CCR7, TNFAIP2, ATOH7, ITGA2B, NFIB, H2BC21, CD44, DCAF8, SGSM3, SSC4D, CDH26, CBLL1, NUDT16, CSE1L, PIP4K2C, ABCC3, TRIM7, SRSF2, FERMT2, DOCK6, COL4A6, MYD88, HOGA1, LHX6, PLEKHG6, TNNI2, PHLDB2, NAPEPLD, NECTIN1, SCP2, CYREN, LRRC26, KLF5, STX10, EPHA7, MYORG, NOL6, SCAND1, NUP210, KIAA1191, TMSB4Y, MLKL, SGSH, H3C4, TRPT1, KYAT1, GSN, MAPK10, DHDH, HNRNPL, ALKBH2, CFAP418, TNFSF13, PLK4, DIP2A, PRR3, CALHM2, THTPA, PSAT1, AP3D1, EFNA1, RWDD2B, ADSL, SPTBN2, TADA3, IFT27, HCAR2, GRB7, GPRC5C, RCE1, RBM39, IL20RA, PLXND1, ISYNA1, RUMY3, CFAP119, SLC61A1, TMC6, TBC1D10A, DICER1, TCAF2, TSTD1, TMEM191B, NIPAL4, LRRC28, POLDIP3, PRAG1, CRYAB, KCP, LLGL2, COQ6, ZNF484, SULT1E1, LGALS7B, ELK4, POLD4, SUPT20H, SLC25A1, ERRFI1, PPL, SLC9A8, ADAMTSL4, H3C8, SPTAN1, CCNA1, GSTT2B, GPR156, GAS1, PTPN12, ANKZF1, PPIP5K1, ATAD3C, MAP2K5, DQX1, PAK6, DNAL4, MYO1F, DYNLT2, PCYT2, ACBD4, UBAC2, GTF2IRD1, CORO6, HERC4, USP50, IRX5, STX11, TSC1, MC1R, SLC39A10, KCNC4, MNX1, USP10, EYA4, MYO18A, C21orf58, GALK2, EIF4G3, NDUFC1, RALGPS1, PIGV, PCSK4, PDLIM2, ASCC2, ECI2, WRAP53, NBEAL2, ERC1, ZNF239, EBAG9, DEDD2, SRP68, SFTPD, ALG9, CSNK1E, PFKFB1, MT1X, BCAR3, TSPO2, ZFAND1, MAPKAP1, RGCC, SOCS6, BRF1, ADIPOR2, PMF1-BGLAP, RNF14, KLHDC4, TGM4, EIF6, MAPKBP1, POLD1, GNAO1, KRT19, CUEDC1, SPINK5, CYB5D2, RAB19, RTTN, GRPEL2, CDPF1, TFAP2C, DDHD1, PSMD6, DDX19B, PROS1, SLC39A6, POFUT1, ADSS1, CAV1, SLC25A19, SERPINB1, EPN3, ZSCAN31, AKAP13, FDXR, MCAT, GAREM1, CMKLR2, SMARCB1, BARX2, C12orf43, ABCC11, ADRB2, WNT3A, SQOR, CPAMD8, EZH2, ZDHHC22, CHURC1-FNTB, H2BC26, CDC7, MSH5, DALRD3, FAM185A, EPS15, RPL38, FAM86B2, MITF, EVC2, SLC48A1, U2AF1L4, SGSM2, NSUN4, CASP14, GRID2IP, PBLD, SLF2, STX1A, DYRK4, H3C12, OSBPL7, PTPA, EVPLL, GGT5, FAM227A, JMJD7-PLA2G4B, ABCA2, ITM2C, KLF7, CACNA2D3, INO80C, NHERF1, PCDH10, TBC1D22A, NKAPD1, NUDT14, CDKN2B, DNAH2, PPP6R2, KANK1, S100P, TMUB2, SECTM1, TMTC1, ZNF598, CTSL, ARRDC1, RGS3, UBE2H, PALLD, PITPNC1, COCH, MAPK8IP2, PTK6, HIF1A, PPIL2, PNPLA5, MIA2, OGG1, MYEOV, MEST, SGSM1, RHOF, LSP1, DNASE1L3, SMOX, ARL4A, CA9, ARHGEF1, NFKBIL1, BABAM2, SSH1, DNASE1L1, PLLP, CKLF, SF3B1, ZNF689, PCTP, MYZAP, ITGA5, RASSF5, TMED7-TICAM2, GTPBP3, DEPDC5, EBPL, BEST1, CYP2D6, ZDHHC16, PUS1, MTHFSD, HRG, RPE, CELSR1, KLHDC9, ZNF226, ZNF469, METTL27, SPOP, RFNG, PRXL2B, CCDC57, SLC16A3, MLPH, LRRC4, ATAD3A, SREBF2, ARHGAP45, TBCK, BCAS3, SPMIP9, CKB, ERP27, IL13RA2, TUBGCP5, ZNF668, MSRB1, ALG13, TRAF3IP2, POT1, PI4KA, DCST2, ZFP92, CHD1L, GDF15, TZMP1, HERPUD1, SUN2, ULK3, LDHC, PCYOX1L, GPSM1, RPL17-C18orf32, GLB1, BCS1L, DMGDH, ALPK1, H2BC11, SMIM2, TRABD, EPB41L4B, DPEP1, RNF145, AK2, MANEAL, LRSAM1, MYH14, ZNF837, NF2, SH3TC2, SLC26A11, TAF6, CATSPER1, AP4S1, HERC3, UFSP1, UBE2D3, KCTD17, AKAP1, CSPG5, PCLAF, TMEM116, SACK1B, TES, COPS7A, VANGL1, DHX30, EIF4ENIF1, GPRIN2, ORC1, INTS11, EDEM2, CKAP2, ZNF302, CYP2D7, PSAPL1, KICS2, TRIB3, MYO15B, ACSBG2, ZFP36L1, SPRY4, CAPN3, IAH1, MDFIC, POU5F1B, CAPNS2, ARMC10, ARB2A, C8orf44-SGK3, GARIN5A, FADS2, NUP98, GRAMD1B, KIAA1958, TRPV4, RPL18, SLC39A14, ZNF3, C15orf61, MON1A, IFT88, COL21A1, WDR27, NPW, BCL2L13, ADAM15, H1-4, EFCAB6, WNT4, SYNE3, KIFC2, TUBGCP3, MPIG6B, F12, ZNF771, NPHP1, CHAD, MELK, KRT6C, PHKA1, SLC12A9, ARID5B, SLC22A23, FBLN1, SASH1, TMEM178A, MINDY4, TBC1D2, RICTOR, STXBP2, CIRBP, DCAF5, PRDM15, TGFBR3, KLC4, BDH1, RREB1, HEXIM2, SLPI, PCGF5, ARK2C, KIF9, ABCA12, GPT2, MBTD1, SPATA20, MICA, B3GNT4, PNPLA8, CNOT1, TXNRD2, DNAH9, RFC5, SULF2, MCRIP1, CYBC1, MBP, TRPC4AP, PTGR2, EGFR, RDM1, SCNN1G, COBL, SLC2A8, FUZ, CXCL14, ECM1, ACSS2, NINJ1, DOCK4, SNCG, GABPB1, SCEL, CAT, AGPAT1, FAXDC2, ARMH1, SPINT1, BAIAP2L2, CRACDL, ALDOA, ASS1, SESN2, SYK, PES1, RFXANK, MED12L, BAIAP2, ITGA7, NOS3, IDS, ATP5F1A, CLDN15, ABCA10, ZNF277, FBXO7, BTBD16, AMPH, MMP28, EEF1A2, MIDEAS, ABCB8, SUSD2, KLF4, ACP3, PTGES, CAPZB, NXN, RAD52, UNKL, NPIPA2, SLC29A1, RCC1, PXDN, ETNK2, MIF4GD, AZI2, TFAP2A, NME1-NME2, CAVIN2, LEKR1, MCCC1, NIN, FECH, HR, MAP7, FAM219A, SCRN2, LDHA, COG2, INVS, HES5, NOD2, FBXO31, STAC2, SNX17, MNMIP1, TMEM92, HDAC7, FOXA2, PPP1R3G, POLE, HMGXB4, RNF208, SCARA3, PRCD, TNNC1, PYGL, SYNGR4, AMZ2, TPK1, TRIM41, SLC67A1, HM13, VEZF1, PAAF1, SPRY2, SEC24A, DCLK1, TRIM24, RAET1G, SLC38A6, ZFY, ZNF2, ERGIC3, ASIC1, C22orf39, PLA2G6, RBM45, KAT6B, ZNF644, CDC45, KRT6B, PPP1R36, PRKAG2, SGPP2, HBEGF, CXADR, RAB17, AMN, DCTN3, KANSL1, FOXM1, TRABD2A, CAPS, SLCO4A1, TSEN54, GORASP1, UIMC1, ANO10, PNLIPRP3, DDX39A, ZNF419, ACKR2, RPN2, BLCAP, ENG, TAF1C, PACSIN2, ARMC12, HAUS4, SLC16A12, KLHL31, TTYH2, OGFRL1, TLR2, DMAC2, JKAMP, PLAC8, CTF1, OR10S1, ERMARD, ZNF367, C5AR2, SIRT1, RBKS, MON2, COXFA4L2, CLU, NAT16, TIGD6, DPP4, PPARD, MID1, IP6K2, SHMT2, C9orf72, CRABP2, CIB1, YBEY, MAN1B1, BBS2, BRD1, JOSD1, NPDC1, CAPG, IARS1, OR1J1, TBX6, ATXN2L, APBB3, CLIC3, ACHE, PLEC, NDUFA5, ATOSA, MAP3K7, OXR1, DDR1, TP63, SPRR2E, PPARG, HEATR6, ROBO4, RIPOR2, SAXO5, ATP2A1, TEX19, AP1B1, INTS6, CNIH1, STOM, LMTK3, SMG6, TKT, CDYL, GOLGA4, IST1, AMN1, TMPRSS2, DHRS4L2, TMEM41B, TUBA4A, ATF4, WARS1, HMOX1, DDIT3, PLEKHM1, CTIF, MATR3, SIRPB2, GPATCH8, NSMF, LRRC8A, GRHL1, PRKCH, SLC25A4, TIRAP, ZNF551, ADCK1, PDK1, CCM2, ANKRD22, ZNF195, STX16, TRPV3, REPIN1, FAHD1, N4BP2L2, EDF1, CELSR3, HACL1, IGSF8, FOXN1, JDP2, ZNF276, PRODH, EIF4EBP1, GRAMD2A, NCOA4, DDX11, FBXW10B, RBM28, FCRLB, OSBPL10, HPGD, C19orf38, LMOD3, ZNF83, NEIL2, SYCE1L, IFT122, AP3B2, TGIF1, ABCC1, USP19, PRDM5, FIGNL1, JMJD7, NOTCH3, LMO7, SERPINA1, RAET1E, C19orf73, PRICKLE1, ST6GALNAC2, TOX2, LEPR, FBH1, WWTR1, IKBKB, AK1, SMARCA2, FTL, SAPCD1, BCL2L1, SLCO2A1, ANGPT4, CHID1, AIFM1, ADRA1B, SUPT7L, OXLD1, TMEM205, CYTH4, CHMP2A, IRX4, CYSRT1, RAB3GAP1, KAT7, SLC16A5, MNAT1, SIGIRR, TMEM216, KNSTRN, TBCCD1, PLB1, SYN3, CLDND1, EEF2KMT, TEX22, FAM3A, DNAH17, LY6D, SH2B1, PCDHB10, ST3GAL4, TNK1, LMTK1, METTL26, LEPROTL1, HTRA1, SYT8, DNMT3A, BTBD3, LDLRAD3, USP2, C1orf56, CPAP, SCNN1A, FBP2, PSMD1, SLC20A2, TMEM61, NARF, SMARCD2, MSLN, OSMR, PARN, NKIRAS2, MLH3, RFX3, ATG9B, MICAL3, SRMS, CEP152, SERPINH1, NEDD4, MED8, FTH1, SERF2, EFHC1, CYB5A, SLC19A1, HIPK2, SPAAR, TMEM8B, ACSM3, MEIOC, WIPF1, CADM2, SLC2A5, CYP39A1, GGA3, VMP1, ALPP, PPP1R3E, RBM5, SLC4A7, OS9, CBARP, A4GALT, CCDC183, GMPR2, HID1, AQP3, CCT3, H2AC11, SMIM45, NAT10, GSE1, RHOBTB2, SLC35H1, SNX29, COL9A3, GOLGA8B, BKGD, PAN2, FAM13A, GGA1, LENEP, SLC2A11, DENND3, TIMP3, STX4, XKR3, SLITRK6, PGBD2, LIG1, KLF14, NFAT5, SLC35B2, GCNT3, ARHGEF5, PICK1, IRX3, UPK3B, ARFIP1, TMC5, CORO1C, PDK4, PRKAR1A, STK36, EYS, DENND6B, GNA12, DNASE1L2, PSMG4, PIP5KL1, VCF1, SLC4A9, ZNF541, SYTL3, SLC10A3, IRX2, ZNF586, CNOT4, STX5, SOS2, BSN, FOS, TBX18, MESP2, BICDL1, BABAM1, MACROH2A1, H2AC8, VLDLR, ME1, EIF3L, ACSF2, TLK1, ALS2CL, EIF3CL, APOBEC3H, UGT1A4, MUCL3, DAPK2, SLC25A25, L3MBTL1, RABGGTA, CABP7, OSBPL5, DCN, IL17RE, MAFG, HSD17B8, USP32, D2HGDH, ZNF436, RORC, CD72, LEPROT, DRC4, ADAM28, ACTG1, EWSR1, TJAP1, DTNBP1, EXD3, RGS20, ASAH2B, ALDH3A1, MLXIPL, PFKP, IL6R, CDK18, PAXBP1, C11orf52, CLEC11A, TBX1, CACNG4, EPPK1, MED21, TM7SF2, C9orf152, SEC22C, SMARCA4, SIGMAR1, GPATCH2L, APOC1, STC2, EIF2D, EPHA1, PPP1R15A, FSIP1, RNF24, CARD10, THADA, DCTN1, PRPF38B, COL18A1, C14orf93, GDPD1, GLB1L, CALCOCO2, SAMD10, CASKIN2, BEST2, DCAKD, UBE3A, TBXAS1, CLIC1, RHOV, ZNF764, GDPD3, STAG2, CD55, SMARCAD1, POLR3H, SLC26A6, RAB33A, OSBPL9, METTL25B, RAC3, SUMF2, S100A1, PCP2, WDR4, POU2F3, HMGCL, PRXL2A, GLRB, TRMT2A, APEX1, NFIL3, EYA3, AGR2, ZNF789, BMAL1, GDF9, MED15, KIFC3, PTPRH, MARF1, B3GNT3, NEDD4L, NMRK1, THYN1, SRSF1, ARSA, SLC44A3, PAXX, GJB6, H1-2, CPNE1, FXYD1, ABHD14A, PTPRN2, HRCT1, SPRR1A, GK, PAIP2, NR4A1, IQCN, DLX3, ELFN1, FBXL4, SPNS1, ERBB2, G6PC3, VCPKMT, RNF185, BLOC1S1, SCG2, FBXW11, MROH8, NOVA1, POLR2J3, CEP57L1, PIK3R1, SFSWAP, C20orf144, HAX1, GPR141, MIB2, EPHB6, ABCG1, PPP1R16B, SMC1B, APRT, BCL6, MILR1, ZNF777, SLC22A3, CNOT10, HFE, GSTZ1, ATP2C2, MLH1, MTHFD2, SPIDR, H1-0, ZNF213, B3GALT4, ALDH3B2, NCOA7, NSUN5, ENOSF1, INHBE, MARK3, PCK2, HMGN3, TRAF1, ABHD16B, TLR4, SLC25A18, IFT43, NUDT9, GPR3, AUNIP, ARL4D, NIF3L1, EVA1C, HDAC5, MAPK6, PCDHGB3, NBR1, KLC1, PAX9, HCFC1R1, GUCY1B1, WDR97, RNF146, INA, GCHFR, THAP5, MORF4L2, DCXR, DNAJC12, ZNF227, STRA6, GLT8D2, TIMP4, AKNAD1, TUBB3, NAV2, DKC1, EDN1, KASH5, SRGAP3, SOCS3, AKR1E2, THOC5, ARHGAP8, GCH1, JADE1, SBSN, CPT1B, BGN, CAMK2D, FOXP1, NSA2, NUDT8, EIF3D, DNAJA4, ADHFE1, SERPINB3, AKR1C2, PIGT, PIM3, ZCWPW1, PDLIM7, NXPH4, KCTD16, RAD51C, LMAN2L, H3C2, SCARF2, C1QTNF6, SYT15, TNNT1, QPCTL, RGL2, ESYT2, CLIP4, IFRD1, RAMP1, SMN1, KIAA0513, NAMPT, TMEM253, H2AC14, FOXJ3, HAS1, PLEKHH1, NCOR2, SH3D19, C15orf62, ERGIC1, DAXX, STK40, HS3ST6, SFTA2, MCTS2, WIPI1, MAFB, SACK1E, PHYKPL, IQCH, SLC7A7, ATG16L1, DUS2, ATP5MC1, CDC50B, SMAD1, FRS2, ST7L, RALGDS, CDKN3, TMEM63C, UBAP2, BFSP1, SLC1A5, TNFRSF18, PSMA3, ECM2, DTNB, VILL, SPATA4, VASN, DHRS12, CCDC12, SETMAR, OVOL1, TRIM9, FMN1, BSG, H3C10, MAMSTR, C16orf95, PLA2G4D, EPS8, RWDD3, KLF2, CARS1, CHMP5, EGR1, WDR31, TRPS1, ABL2, ELMOD3, CAST, ODAD3, DMXL2, LIMCH1, MPHOSPH9, ADTRP, ZNF512B, H6PD, DIDO1, PLEKHA6, ASPH, SPINT2, GADD45B, CEL, TEAD4, FIBCD1, PRR7, ZNF174, TJP2, FAM47E, FAM86B1, ARHGEF16, TTC7A, OSR2, CUX1, TLK2, PHF23, ANAPC11, SFI1, TNS2, HCAR1, CCDC102B, PSMC5, TSC22D1, EXOC3L1, NOL12, AMPD2, UBE4A, ENTPD2, HRK, FGF14, STAU2, RAD51B, PPHLN1, SLC6A15, ELP2, KCNB1, BCAN, RAP1B, GBA1, SCFD1, ZNF280D, TARS1, GMPR, CHN2, FLNB, TNFSF14, RIMKLA, SNX21, LONRF3, SIPA1L2, RBM33, C15orf40, MAJIN, SLC46A3, COMMD9, PSMD2, PKP1, CALML5, PARP2, CEBPG, PCDHGA6, AFMID, RIOK2, PLA2G4B, H2AC6, BID, VKORC1, PXK, TRMT61A, KIAA1549, PLD1, WWC1, PWWP2B, CSGALNACT1, NT5C, DPM3, EYA2, TBC1D16, DYM, TMEM106B, ACO2, KIAA0825, SEC14L1, RNF138, RGS2, SSTR5, MYO5C, IGF2, KRT81, TAS2R19, UTY, ZNF74, UCN, IKZF5, HINT1, FSCN2, CTU2, LETMD1, TLCD5, ARHGEF26, DOLPP1, TP53, ZCCHC7, CD36, TOP3B, ODF2, LOX, BCO2, CES4A, ZNF185, CYP4B1, ACTR3B, DUS4L, KCNJ3, DMRTA1, TINF2, TMT1B, SNURF, ARVCF, MMP24OS, XBP1, CCDC159, USP9Y, NADK, GCSAM, ARHGAP26, SMIM24, LATS1, SH3GLB2, RIOK1, ZBTB7B, CBX4, MCEE, DERL3, SENP1, SENP7, STRADA, GTPBP1, TFIP11, XRCC2, PHF10, ACY1, SIAE, FAM209B, RFC3, MRPS2, KLK8, NF1, TENT2, PIGA, SPHK2, ABHD16A, ACOT4, FBXO11, NEUROD2, ATP7B, STPG1, KDM5D, ASB3, LVRN, TMCO6, STX19, ECSIT, RPSA, DEPTOR, CYB561, TOB1, WWOX, CSRP1, SACK1F, ASAP3, CLIP3, RXFP4, CTSE, SYPL1, SLFN5, TBC1D8, FOXO3, LEO1, RPL17, NTMT1, TOM1L1, SLC25A10, NR2E3, ADAP1, COMMD5, ZNF48, BSPRY, CCNJL, ZNF155, ODAD1, ANK3, VGLL1, STX6, FLYWCH2, FHL2, PMEL, PYCR1, C2CD4D, ALDH5A1, ARHGAP40, RMND5B, PCIF1, KLRF1, SCCPDH, CHEK2, SPATA12, EME1, TTC21A, NKPD1, HTATIP2, MATCAP2, OGFOD3, SLC25A17, NUDT7, NUP85, MAPT, ZNF267, SRD5A3, GAS2L1, FOXL2, C18orf21, SCOC, ZBTB16, PHACTR2, HES1, SETDB1, RPS6KL1, MBD1, TMEM187, SVEP1, BACH1, VIPAS39, RBPJ, CD59, CD164L2, TMEM79, PDPK1, FAM111A, DNAAF19, EXD2, TRIM29, ABHD14B, CEP41, KDM7A, FOXK2, SYNE2, VARS2, HAGH, ZNF345, CPA5, PLAGL1, ATXN7L1, SLC25A14, GCDH, PPP1R27, SMDT1, NECAB2, SETD3, LGALS3, ARHGAP11A, TADA2A, ALDH7A1, UBB, ARID4B, MRPL10, TSC2, C11orf86, ARHGEF2, DHX35, SCIN, ZMAT5, TREX1, MTHFD1L, RIBC1, SCNN1B, UNC5B, RAD51, ZFYVE19, CLN3, PTPN11, TP53INP2, TMEM80, KRT86, PDLIM5, DDX42, ZIC2, MALL, FAAP100, PID1, KRTDAP, KRT16, ABHD5, PTBP3, MAP3K9, TRMU, RGS17, AGBL5, PSMC3IP, WFDC2, MAMDC2, TFPI, NFE2L2, POLE2, BLTP3A, VPS13B, H2BC12, RPS4Y1, LRAT, RBBP8NL, ALDH1A1, CHTOP, SLC25A27, ANKRD10, ASNS, TTLL1, ULK1, ARNT, CPLX3, FAM110C, FAM234A, ZNF282, PRDM12, RHNO1, ACSL1, RHPN2, MAP3K7CL, NQO1, GSS, DDX3Y, SLC44A4, DHX40, HSF4, TANC1, CDKN1C, CNFN, FLRT1, STRBP, NEK8, C18orf32, VGF, PEX26, SRPK2, C7orf25, CRIP2, SP3, HSCB, TEX38, ANKRD9, GPR107, CCER2, GUCD1, SPOCK2, NGF, RDX, HPCAL1, RPS24, KAT5, FN3KRP, PRSS36, MCMDC2, TMEM161B, GLUL, UBALD1, PPCS, FPGT-TNNI3K, KEL, EXOC7, DHX36, POLR1H, RAD23A, SLC25A44, DGKD, RHOT1, OPLAH, TLE6, MT1F, ZNF20, TRAP1, KLRG2, CLCN7, C1QL1, FAM47E-STBD1, DDT, ARHGAP30, SLC22A5, NPEPL1, RIC1, RNF121, DSC2, IMPDH1, CRYL1, CLDND2, ARMC5, HBP1, PNPLA6, GREP1, RAB40C, PPP1CA, SULT2B1, KIF21B, RPS15A, TRIOBP, MDP1, ANKRD11, PRR15L, CSF3, SPAG4, SLC35B1, AFAP1L1, PEX11G, LYPD5, GART, TMPRSS13, ANO6, UNC13D, SYCE3, KISS1R, SMIM22, FUT3, DSC3, CLDN1, MFF, PFKM, KANK2, ENDOV, ADD1, TP53I11, INTS9, ACACB, ELOC, GJB2, NKRF, RALGAPA1, TULP3, EGR2, SEC24B, NTSR1, RASSF1, LAMA2, NME2, PLSCR4, ZBTB26, NBEA, C12orf76, ITPR1, JARID2, NONO, UPP1, ARHGAP33, NDRG1, TRAPPC9, APEX2, LIG4, ITPRIP, DDX59, CNST, NCAPH, LYNX1, CAMK2B, PRORP, CDK5RAP3, MAX, CDHR4, ZC3H6, STAT6, LYSET, PPP1R3C, DUSP5, TSACC, SPIN2B, LDLR, LACC1, CCDC40, KRT78, SIPA1L1, KCNMA1, ARNT2, MAGEC3, PCSK1, ADPRHL1, GON4L, TSPAN3, DOCK9, DNAH11, FXYD3, ANAPC10, IZUMO4, SLC22A4, PROM2, TMEM158, ITPKA, NR0B1, TMEM184B, C10orf143, LHFPL5, GRINA, CD79A, CABP4, AKAP3, LIMK2, SALL4, PGBD4, ST6GALNAC6, METTL17, NFS1, NGEF, MT1G, MLST8, ARHGEF7, CHAC1, PHB1, MAPK3, CDK5RAP2, ZBTB7C, THBS4, PTGS1, STARD13, CLDN9, MAST1, DNER, GIGYF2, NR1H3, MPST, CA14, GSTK1, IFT74, INSL6, INTS2, BCAR1, TCF7L2, CBX8, NDUFB5, ZMYM5, KYNU, FOXF2, GALK1, HEXD, MOB1B, GATA2, GEMIN2, NRM, ANKRD46, PTGER2, ARHGAP32, DUS1L, TANC2, PTK2B, TACC2, DNAAF3, PGS1, KCNS2, H2BC14, MRPS33, SYT5, TRIM16, L3MBTL2, SLC11A1, CRELD2, SYTL1, COMT, S100A4, GATM, NUDT2, CSNK1D, PABPC1L, MORN3, RNF144B, AHR, DDTL, UPK2, PGAP2, HSPH1, NOP9, CABIN1, MGST1, ZNF655, SLC5A4, ABLIM3, GNAL, CHKB, GADD45G, ZFP57, SLC35G2, TMEM231, TSEN2, SOX7, H2BC5, BOD1, CLTB, IQSEC2, PDE4D, CLPTM1, HOOK2, CDT1, C11orf71, EEF1E1, TCEA3, YY1AP1, UNK, SLCO1B3, THAP7, PLAC1, TUBGCP6, GJA5, DENND11, CDCP1, DNAI4, EXOC4, SMIM19, LIPH, UBXN11, SUN1, RAP1GAP2, CDH16, COG5, EIF1AY, IL17RC, SPATA32, ZNG1E, FLVCR2, NUMA1, SDK1, EME2, IGF1, MINK1, ZNF473, CCAR1, ABCA3, CMTM1, ITFG2, MTMR3, CYP4X1, ARFRP1, SPDYE6, NDUFA11, DUSP1, SDHC, HROB, G6PD, BORCS7, ZNF619, THBS3, H1-3, SPACA9, PCCB, KIF27, CD164, RRAGB, HELZ, TTF1, MYCL, PDXDC1, KRAS, TMC8, NFKBIB, USP39, DNLZ, TMEM45B, FBXW9, CALU, TXN2, C2CD4A, FGFBP3, MYL2, HIPK1, KIF26A, FBXO2, SMAD7, PTPRJ, RPS6KA2, MSX1, RGL3, SLC7A11, VEGFA, NIBAN2, UBE2L3, GUCY1A1, TGM1, OSBPL2, FASTK, PRSS8, CPE, ATF2, TRIM2, NHSL1, MTSS2, SERPINA3, CUL3, ZFYVE16, CHD2, AHSG, H2AC15, GSDMC, TEX264, MTMR4, CXXC5, CRYBG2, RHPN1, FLNC, THOC6, DNAAF10, CDC42EP1, SELENOO, TRIB1, MUTYH, GPANK1, OR2A7, LRRC8E, CDK10, SH3BP2, AK8, ELF2, ITGB2, MOCOS, RHBDD1, PSCA, WASL, SH3GL1, RNPS1, OXA1L, C7orf57, CREB3L4, CAPN8, RHBDL1, EIF2B4, PRPSAP2, TGFBI, FBP1, IDNK, H3C6, DSP, ZFYVE27, ANKRD17, RAI14, WNK1, VPS45, NKX2-8, PATZ1, AHCYL1, UGT1A7, ATG13, MYPN, CDKN2A, TEX30, EPS8L1, COG1, TPD52L1, APOL3, SMOC1, INF2, NOP2, VAV3, USP7, TFCP2L1, TEX2, ALDH6A1, HAUS7, PHACTR3, SH3BP4, PAQR5, ORC4, ARHGEF4, EPS15L1, TBCD, IER3, CASZ1, NDUFV3, SPECC1L, MT1E, ATP2C1, IMMP2L, KIAA1217, PCDHGC3, PRR5L, METRNL, IFT46, ZNHIT3, IGSF9B, TNFRSF13C, OR1Q1, E2F1, PDGFB, TNRC6B, AMOTL2, ACOX1, FAM25A, YBX2, VRK2, DNAJC30, SYT17, LCN2, PITPNB, QTGAL, ZNF398, RDH5, PLA2G4E, ELF1, USP3, BANP, NECAB3, OSBPL6, ARAF, TRIM37, PEF1, TUG1, DIS3L2, MAPK11, STK3, CBX2, CENPS-CORT, TXNRD1, SECISBP2, ARFGAP1, RDH12, CLCF1, SMAD9, GRHL3, TMEM168, FBXL8, STK39, ACP1, SYNGR1, KIAA1671, FMC1-LUC7L2, DAW1, MYC, REPS1, LRRC46, JPH2, H1-5, EIF4E3, TDP1, AHNAK, DCAF11, AK7, SLC7A8, IGFL1, CCDC51, GPS1, NRTN, ABHD14A-ACY1, SH3PXD2B, AMPD3, ADM2, SEMA3B, GCAT, SLAMF9, SEC13, UCHL3, ALDH3B1, PUDP, EMX2, TNPO3, MFSD11, ETFDH, ATG9A, ZNF821, ZNF843, STON2, RPS6KC1, DUS3L, ANKRD2, PNPLA3, NFX1, OSBP2, MINDY1, SELENBP1, ZMYND11, NCOA3, SORCS2, FBXW7, MAFF, ZNF385A, KLK1, NR4A2, SEMA4A, ZBTB20, ITGBL1, RNF157, PPARA, UBC, KHDC1L, UBE2V1, ZBTB21, H4C6, NOS1AP, CCDC157, CHCHD10, HSD11B1L, SLC5A10, TEK, ITPRIPL2, CLMN, ANKRD31, SMIM5, LY6G6C, MFSD2A, PDF, RNH1, AMT, RTEL1, XRRA1, CRACR2A, VAMP1, PRMT5, TRIP10, TNXB, PCID2, HDAC8, MKS1, NCAPH2, KLHL35, POU4F1, NEBL, INHBB, XRCC6, NPBWR1, ASPM, GPN3, ARHGEF37, C1QTNF5, FAM120A, METTL23, UFD1, ZGPAT, HOXB9, PPP2R5D, EGR3, TMEM134
Column: pone.0215504.s007.xlsx-Upregulated_DEG-name2
Caption: were 3,261 up-regulated transcripts and 4,004 transcripts which were downregulated compared to RWPE-1 expression (**S2 Table**)  RNA-seq DEGs by CuffDiff for transformed CAsE-PE cells compared to control RWPE-1 cells.(XLSX)  Click here for additional data file

Genes (34): AMPH, SERPINA3, NR0B1, RGL2, SLCO4A1, CSF3, MYL2, PTGS1, DUSP1, KRT16, BDH1, NFKBIB, GSN, IGF2, HBEGF, BGN, VEGFA, DNMT3A, GBA1, ATAD3A, PLAGL1, PHLDB2, SCNN1G, MSLN, SCNN1B, ERRFI1, SCNN1A, NR4A1, FOS, CXCL14, PALLD, NXN, HMOX1, TNFAIP2
Column: pone.0215504.s008.xlsx-Sheet1-Genes
Caption: with prostate malignancy. Fig 2 shows 34 downstream gene-pathway interactions annotated for KRAS (see **S3 Table**)  34 gene references for KRAS annotations.(XLSX)  Click here for additional data file

Genes (25): MYD88, FOS, WNT3A, CD44, PPARG, MAPT, FOXA2, EGR1, SMAD7, PPARD, KRAS, NEDD4L, IGF1, TLR4, SRPK2, IGF2, NEDD4, TP63, SCNN1B, NFE2L2, WWOX, VEGFA, KLF4, NR4A1, LIF
Column: pone.0215504.s009.xls-Top25_Pathway_DEGs-Connections_Emanating_From_Transcript_Upstream
Caption: changes in expression, gene and pathway activation, protein-protein interactions, phosphorylation and other interactions (see **S4 Table**)  DEG gene interaction tables for data in Fig 3.(XLS)  Click here for additional data file

Genes (25): DDIT3, PTPN11, NFE2L2, NFKBIB, EWSR1, HMOX1, VEGFA, PPARG, FOS, TLR4, NR4A1, EGR1, ADRB2, SCNN1G, MAPT, IGF1, HBEGF, SCNN1A, CD44, CUL3, DUSP1, NEDD4L, DAXX, SCNN1B, TP63
Column: pone.0215504.s009.xls-Top25_Pathway_DEGs-Connections_Directed_To_Transcript_Downstream

Genes (442): HRG, KRT78, NR0B1, ADRA1B, CXCL14, ITGA2B, DLX3, AMPH, EYA4, ALDH1A1, VGF, VLDLR, GUCY1A1, KRT6C, MKS1, SLC2A5, TNPO3, IFT88, SIPA1L2, FXYD1, PTPRN2, KCNJ3, GABPB1, NEDD4L, KIFC3, EIF2B4, UFD1, MTHFD1L, CAMK2B, EGR3, PPP1R16B, POU4F1, COMT, BUB1, HYAL1, PCSK1, CDCP1, TRPS1, EPS15, HERPUD1, TRIB1, NR4A2, VEGFA, IFRD1, BID, LSP1, NFE2L2, DEDD2, NAV2, SOCS6, TTF1, DNAH17, GGA1, HBEGF, TSC22D1, TRMT2A, WNT3A, SYN3, SCNN1B, VAV3, TADA2A, MYZAP, HAUS4, CCDC102B, PPP6R2, H2BC21, UPK2, RDH12, SPINT2, CA9, CYP2D6, EIF3CL, EWSR1, TNS2, KEL, TGM1, RNF14, SH3BP2, NR4A1, ERRFI1, INHBE, STRA6, FMC1-LUC7L2, ADAM15, ATAD3A, PALLD, SYNE2, SMAD9, POLDIP3, CHD1L, SLC39A14, NDRG1, SUN1, FBXW11, TMPRSS13, DNMT3A, BAIAP2, DKC1, XBP1, SMAD7, TEK, CASP14, TWNK, MIA2, AGR2, CTF1, GSN, ELOC, IGF1, FGF14, ROBO4, HIPK2, RHNO1, CLDN8, RTEL1, TP63, DDX19B, SCNN1G, MAFB, MAP2K5, RMND5B, SH2B1, ANAPC10, SMARCAD1, TRIM9, DCN, SHTN1, PIP5KL1, TNFRSF18, GBA1, KCNMA1, SF3B1, MAX, EGLN3, KCTD17, GRHL1, FBP1, TXNRD1, LATS1, CHCHD10, MDFIC, PRPSAP2, DDR1, ERC1, SIGMAR1, FUZ, STC2, SESN2, IGF2, SERPINA3, TACC2, STAU2, PBLD, DUSP1, ZBTB16, DSP, KRT16, MAPK10, TNK1, GPATCH2L, DIDO1, MALL, NEUROD2, POT1, PTGES, FBXL4, DIS3, UPK3BL1, FOXA2, RGS3, GPAT3, GSTZ1, LLGL2, BDH1, SPAG4, SLPI, NOD2, ATP5F1A, MTHFD2, NFIL3, PACSIN2, SRP68, SULT1E1, CTSL, DLX4, KLK1, TMSB4Y, SGPP2, PDGFB, CSNK1D, SELENBP1, TBXAS1, TRIM41, TIMP4, H1-3, ZNF281, NXN, SERPINA1, CUL3, KRAS, CASTOR1, PPHLN1, COL18A1, MAP3K7, UCN, EIF1AY, ASAP3, EPHB6, ASS1, POLR1H, MED24, PTK6, HFE, KRT86, CAMK2D, GGA3, SLC7A11, SALL4, EGR1, SSTR5, PPARG, ZGPAT, LRRC8E, RASSF5, FERMT2, GRHL3, CPLX3, SFSWAP, GDF9, DCTN1, HNRNPL, H4C6, SCIN, RHOBTB2, S100P, SRSF1, RGL3, PXK, NECAB3, LIPH, TRIM7, SLC61A1, CBX4, NECAB2, DSG3, FBXO11, CAST, RGL2, NSUN4, NPHP1, ZNF750, ZNF398, CDKN3, EPPK1, PSMD1, NCOA4, CIRBP, TMEM92, REPIN1, RAP1B, HTATIP2, MACROH2A1, VANGL1, ISYNA1, ITGBL1, PSMD2, GPT2, TIMP3, ARHGEF7, TEAD4, PLK4, DYRK4, REPS1, CD55, NR2E3, ACHE, SLC29A1, POLR3H, ABCG1, VPS13B, SRPK2, NDUFV3, ITGB2, PSMG4, EEF1A2, PCK2, N4BP2L2, UNC5B, SMTN, FMC1, ADSS1, KNSTRN, ANAPC11, TBCCD1, HMOX1, CRABP2, LMAN2L, DNAH11, TEX264, CHTOP, MYD88, EFNA1, OSBPL5, ELK4, UBB, NUP93, ZNF385A, PLA2G6, HAS1, MORF4L2, UBE2H, RBM28, FOS, MEIOC, ZNF644, TMEM255A, NKIRAS2, CD44, PMEL, TCAF2, CNOT10, PTGER2, SULT2B1, GPATCH8, HR, WWOX, AHNAK, CPE, G6PD, NEDD4, H1-5, GAREM1, LAMA2, ADM2, NONO, FDXR, JDP2, YBX2, MSX1, COCH, ZNF20, CSF3, ENG, CNOT4, PTGS1, ABCA12, SCNN1A, SSH1, IMPDH1, GCAT, EPGN, DCAKD, PARN, MAPT, AP3B2, DNAJA4, IFT27, NKRF, SPRY4, SGSM1, METRNL, PTPN11, GUCY1B1, TBCK, ZNHIT3, RAD23A, TFCP2L1, RIMKLA, METTL23, MPHOSPH9, ZIC2, CCNA1, H3C6, PAIP2, SLC26A6, GDPD1, IL13RA2, CLCN7, PDK1, SIGIRR, DGKD, DAXX, PPARD, TUBGCP3, DOLPP1, TRAPPC6A, G6PC3, FBP2, MLH1, ELF1, NUMA1, NECTIN1, ST3GAL4, SVEP1, WNK1, ZNF185, PCCB, TLR4, HOXB9, RAB6B, PATZ1, GNAO1, KLF4, PDK4, PHLDB2, RALGAPA1, DHX30, SUMF2, SH3GL1, RPL17, GTPBP3, BLOC1S1, C1QTNF5, PICK1, NOTCH3, PCDH10, SCEL, PLAGL1, DDIT3, AHSG, SCAND1, ACP3, PCDHGC3, TFPI, LIF, FOXN1, IL20RA, STOM, FAHD1, PDE4D, SETMAR, AMPD2, CSE1L, EXD3, PDLIM5, IL6R, STK40, PAN2, KAT14, EGR2, NFKBIB, ITPR1
Column: pone.0215504.s009.xls-Total_Scoring-Upstream_Transcript_s

Genes (499): CSE1L, METTL23, SLC22A3, COL18A1, BDH1, POU4F1, IL13RA2, UNC13D, NDUFA11, TRIM7, LSP1, JDP2, ZIC2, MAN1B1, CLCN7, EYA4, TRIM41, SH3BP2, HTATIP2, APBB3, TIMP3, PPP6R2, HROB, MOCOS, TEX264, TP53I11, CAPNS2, HERPUD1, LY6D, DNMT3A, WWOX, MICA, FUZ, CCDC102B, MT1X, CYP2D6, ARFGAP1, ASNS, SELENBP1, UPK2, SYNE2, LIPH, SMAD7, MDFIC, EPPK1, TNS2, MANEAL, PRICKLE1, XBP1, DDX19B, SPRY4, NEUROD2, ACP3, SCIN, BCAN, SHTN1, CHCHD10, TEK, KCTD17, KCNJ3, PCDH10, GRHL3, ALDH1A1, AMPH, HMOX1, KIF26A, CELSR1, GGA1, GSTZ1, CKLF, CARHSP1, NR4A1, H3C6, CSF3, UBE2H, ANKRD2, DGKD, FOXA2, NAT16, SIGIRR, HPCAL1, TUBGCP3, ADAM15, EFNA1, ALDH6A1, PRKAG2, TBXAS1, PRAG1, ITGBL1, BAIAP2, CCNA1, DCN, TNFRSF18, SCNN1B, SRPK2, CDC45, ANK3, DLX3, PSMG4, KLRG2, ROBO4, IP6K2, DOLPP1, PTGER2, CHD1L, CPLX3, APEX2, ANKRD46, ARHGEF4, CFAP58, RASSF5, HR, FXYD1, PPARG, UFSP1, SRSF1, SH2B1, ANAPC11, CYP4B1, ITGA2B, EIF1AY, SCNN1A, COBL, MSLN, POLR3E, GNAO1, ANAPC10, MAP3K7, ABCA2, BUB1, H2BC21, DDR1, H1-3, GAREM1, ELOC, LATS1, HM13, SMAD9, GTPBP3, PMEL, SYTL1, SULT2B1, TLR4, ADRA1B, EWSR1, GSN, HID1, SLPI, TRMT2A, TNFAIP2, ATG13, G6PD, IFRD1, EGR1, NEDD4, PTPRN2, RAD23A, CLIC3, SSH1, SLC2A5, TNK1, LIF, RHOBTB2, SLC39A6, TRIB1, NFKBIB, SLC29A1, PSMD1, USP9Y, POLDIP3, HCAR1, ALDH3A1, IMPDH1, LAMA2, SLC25A17, CUL3, VPS13B, PPARD, EEF1A2, SERPINA3, KASH5, ZNF185, DKC1, PCDHGC3, OSBPL5, TFCP2L1, GBA1, DNAH2, VAV3, VEGFA, GNAL, PPHLN1, ABCG1, SMTN, ALPP, FBXO11, TRIM9, CALML5, FMN1, PBLD, KAT14, SLF2, PTPN11, QTGAL, TXNRD1, MAP2K5, TNNI2, CASTOR1, SLC39A14, FERMT2, PTGS1, SCG2, EPHB6, SLC7A8, DSP, ANKRD11, NOTCH3, REPS1, RGS3, UPK3B, TADA2A, RMND5B, ABCA12, PSMD2, IFT122, HIPK2, ACSL1, AGR2, ATG9B, HAUS4, CIRBP, FAHD1, DNAJC12, MPHOSPH9, IL20RA, PNPLA3, CTF1, CBX4, MAPT, SERPINA1, TFPI, PLAGL1, EVA1C, IFT88, RRAGB, RAP1B, CASP14, SYN3, VGF, DDX3Y, PDGFB, GPRC5C, MAX, SDK1, RGCC, INHBB, CD44, ZNF281, NFIL3, DHX30, ARHGEF7, EMX2, IQCN, STK40, ATP5F1A, NEDD4L, TGM1, KRT78, CPE, GPATCH2L, FLRT1, VLDLR, TEAD4, SALL4, KLK1, FOXN1, SIGMAR1, ENG, CRIP2, ELMOD3, BCL2L13, SPATA12, KRT16, PCK2, ERRFI1, AHSG, GABPB1, MARCHF10, NKRF, TRPS1, MTNAP1, MYD88, NOD2, PLB1, CAMK2D, PXK, KIAA1549, FBXW11, MKS1, PLA2G6, STRA6, DAXX, NR0B1, CSNK1D, DIP2A, SLC7A11, FBP2, ATAD3A, HNRNPL, PAN2, HES5, MAPK10, BICDL1, DYRK4, NONO, GDPD1, GGA3, NAE1, CHTOP, CDCP1, IFT27, MARF1, EGLN3, PTK6, MLXIPL, BICDL2, C1QTNF5, CUEDC1, CDKN3, PPP1R16B, DUSP1, ABCC3, CACNG4, INA, GUCY1B1, SUMF2, ZGPAT, NUP93, KRT6C, SPAG4, DDX11, PDK1, CNOT4, FOS, RNF14, IL6R, SH3GL1, IGF1, ENDOV, NECTIN1, POT1, CORO6, NECAB2, SLC19A1, H1-5, PICK1, NXN, TACC2, GRHL1, STOM, PATZ1, AMPD2, PARN, EXD3, GLRB, NR2E3, MED24, POLR1H, DEDD2, PACSIN2, IL17RE, ADSS1, FDXR, MCRIP1, CAST, MORF4L2, B3GALT4, ISYNA1, COCH, ASS1, MTHFD1L, NXPH4, LMTK3, WNK1, ANO6, RIPOR2, SLCO1B3, LMTK1, ARK2C, HBEGF, AP3B2, SSTR5, KCNMA1, TMEM92, SPINK5, NFE2L2, RALGAPA1, KLF4, GRB7, DIS3, SRP68, RAB6B, CXCL14, MAFB, COMT, MEST, CPAP, CYTH4, ASAP3, SETMAR, DNAH17, PALLD, BGN, NCOA4, PAIP2, BCS1L, NUMA1, DNAJA4, CTSL, PLK4, TRAPPC6A, SULT1E1, TNXB, HYAL1, FBP1, G6PC3, FBXL4, AMPD3, AHNAK, SCNN1G, SLCO4A1, WNT3A, LLGL2, MLH1, PIP5KL1, ZBTB16, SMARCAD1, HFE, PLAC1, ELK4, DDIT3, MSX1, ACHE, FMC1-LUC7L2, DCTN1, BID, GUCY1A1, TP63, CDKN2B, TTF1, S100P, EGR3, KNSTRN, EIF2B4, HAS1, SUN1, ITPR1, C11orf86, ERC1, DSG3, ITGB2, FAM13A, MACROH2A1, KRAS, PHLDB2, IGF2, NPHP1, PHKA1, PTGES, MYL2, NR4A2, CRABP2, LDLRAD3, RBM28, CAPN8, MLPH, SCAND1, ACSS2, SPINT2, CSRP1, VILL, AQP3, AK7, DIDO1, KYAT1, EYA3, CAMK2B, EPS15, TIMP4, TAF1C, NDRG1, PDE4D, UNC5B, NKIRAS2, UBB, ADRB2, PDK4, PID1, ADM2
Column: pone.0215504.s009.xls-Total_Scoring-Downstream_Transcript_s

Genes (454): NAV2, CLDN8, BID, SH3GL1, PSMD2, RPL17, NKRF, PCDHGC3, WWOX, CHD1L, PDLIM5, FBP2, LSP1, SLC26A6, DIDO1, SLPI, VLDLR, FOS, ITPR1, PDE4D, FERMT2, PTPN11, NOD2, NUMA1, LAMA2, NUP93, ERRFI1, SMTN, PXK, CTF1, FBXW11, ZNF20, TADA2A, ACP3, MAP3K7, PTGES, CD55, NDRG1, PDK4, SCNN1A, RDH12, TBCCD1, EGLN3, TP63, GRHL3, H4C6, ZIC2, NFE2L2, DKC1, KNSTRN, IGF1, SELENBP1, FBP1, NPHP1, PTGER2, NECAB2, FBXL4, NEUROD2, BLOC1S1, UPK3BL1, H2BC21, SCEL, XBP1, HRG, REPS1, PDK1, MAFB, SRP68, BAIAP2, CBX4, UBB, SMAD9, H3C6, VEGFA, TTF1, AHSG, ST3GAL4, CDCP1, GTPBP3, RGL3, ASS1, POLR3H, HFE, ATG13, SLC39A14, NDUFV3, NR2E3, NCOA4, CPE, RAP1B, SLC61A1, CNOT4, HIPK2, HMOX1, POT1, EWSR1, CD44, ADSS1, TXNRD1, MTHFD2, TNPO3, ALDH3A1, RGS3, BUB1, PCK2, PAIP2, PLLP, TEAD4, GPATCH2L, CDKN3, PAN2, MDFIC, TMSB4Y, SALL4, PACSIN2, SLC2A5, KEL, NEDD4, KRAS, KAT14, GCAT, GUCY1B1, GPAT3, METRNL, PCSK1, MAPK10, NSUN4, VGF, RAB6B, EIF3CL, TRPS1, SUN1, UPK2, CHCHD10, SF3B1, DCTN1, COL18A1, IL13RA2, CLCN7, NONO, LIF, ITGBL1, NECTIN1, SGSM1, HNRNPL, TNK1, PTGR2, PHLDB2, TRIM41, GPATCH8, NKIRAS2, TFCP2L1, TWNK, AGR2, TUBGCP3, EPS15, PMEL, FUZ, EIF1AY, DCN, HBEGF, PSMD1, STAU2, KRT6C, NOTCH3, SH3BP2, SRPK2, HOXB9, PPARD, BDH1, RASSF5, EPGN, PALLD, EXD3, ATP5F1A, HAUS4, GSTZ1, CSRP1, SIGMAR1, GBA1, C1QTNF5, CRABP2, S100P, ALDH1A1, WNK1, SCAND1, SPRY4, SCNN1G, DDR1, CCDC102B, CASP14, SETMAR, EGR3, PLK4, SMAD7, TNFRSF18, CXCL14, MEIOC, COMT, RTEL1, SSTR5, PPP1R16B, FMC1-LUC7L2, ERC1, POLDIP3, N4BP2L2, ANAPC11, MYD88, STC2, GABPB1, ITGA2B, MPHOSPH9, DDIT3, PDGFB, SULT1E1, RHNO1, EPHB6, ELF1, NXN, PPP6R2, REPIN1, NECAB3, SIGIRR, FOXA2, DUSP1, PPHLN1, ACHE, IL20RA, MAX, UNC5B, STRA6, PCCB, FMC1, GDPD1, PRKAG2, TBCK, ZNHIT3, FOXF2, RGL2, EPPK1, NR4A2, PLAGL1, MTHFD1L, YBX2, SLC7A11, TRMT2A, VAV3, MED24, SIPA1L2, FGF14, METTL23, ATAD3A, ROBO4, ABCA12, TMPRSS13, LATS1, NR0B1, LLGL2, SCNN1B, TMEM92, EFNA1, ZGPAT, CIRBP, IP6K2, SLC29A1, H1-5, CCNA1, DNAH11, DHX30, ENG, TNS2, ITGB2, STOM, RHOBTB2, ELK4, SVEP1, MORF4L2, SGPP2, PIP5KL1, TGM1, ASAP3, GGA1, LIPH, ZNF398, DDX19B, GSN, ADRA1B, SOCS6, DSP, POLR1H, TIMP3, DOLPP1, KLK1, MACROH2A1, PRPSAP2, FAHD1, FBXO11, SSH1, ZNF185, MYZAP, EIF2B4, AMPD2, GNAO1, RAD23A, MIA2, DNAH17, IFT27, ISYNA1, TRIM7, H1-3, HAS1, SUMF2, DYRK4, KRT86, MAP2K5, TEX264, GGA3, SYNE2, ADRB2, KRT78, DCAKD, KCNJ3, CTSL, G6PC3, PATZ1, TMEM255A, SERPINA3, TLR4, SFSWAP, ADM2, TIMP4, AP3B2, INHBE, WNT3A, TFPI, GPT2, TBXAS1, PTPRN2, STK40, CYP2D6, PARN, MSX1, SCIN, SESN2, FDXR, EGR1, PLA2G6, UFD1, PTK6, CAST, SMARCAD1, CAMK2B, ZNF750, ZNF281, TRIB1, DGKD, KRT16, CA9, HR, UBE2H, SH2B1, CPLX3, MKS1, TEK, DSG3, ABCG1, CSF3, CNOT10, JDP2, CASTOR1, RNF14, TRAPPC6A, SHTN1, LRRC8E, CSNK1D, TTYH2, CHTOP, GDF9, MAPT, PICK1, ANAPC10, HTATIP2, IGF2, DLX4, MLH1, ADAM15, MALL, NFIL3, TCAF2, ARHGEF7, FOXN1, DNAJA4, CAMK2D, KLF4, IFRD1, PBLD, EYA3, ZBTB16, ZNF644, DAXX, RMND5B, VANGL1, SYN3, HYAL1, GRHL1, UCN, COCH, TRIM9, VPS13B, HSF4, POU4F1, DLX3, DIS3, HERPUD1, TACC2, DEDD2, IFT88, OSBPL5, RALGAPA1, LMAN2L, CSE1L, CUL3, G6PD, SERPINA1, PTGS1, GAREM1, PCDH10, RIMKLA, PPARG, PSMG4, NEDD4L, NFKBIB, ELOC, DNMT3A, GUCY1A1, SRSF1, SPAG4, AMPH, EYA4, FXYD1, SPINT2, EGR2, KCTD17, KIFC3, NR4A1, AHNAK, TSC22D1, IL6R, KCNMA1, EEF1A2, ZNF385A, SULT2B1, IMPDH1, RBM28
Column: pone.0215504.s009.xls-FromDEG_Scoring-From_Molecule_s; pone.0215504.s009.xls-ToDEG_Scoring-From_Transcript_s

Paper: PMC6476498 (part 1 of 2)
